Paper: PMC8810085
Source: Rummagene, which extracts columns of genes from supplementary tables. Genes are given as human symbols even where the study used another organism, and not in the table's order.

Column: KBIE_12_2002495.nxml--Gene_Name
Caption: wounds on day 7 and 14 after wounding according to the GSE113081 dataset (Supplementary **Table 1**)  The expression levels of the 23 m6A-related genes in excisional wounds were analyzed based on the GSE113081 datasetlogFCMETTL3METTL14METTL16WTAPRBM15RBM15BZCCHC4ZC3H13CBLL1FTOALKBH5YTHDF1YTHDF2YTHDF3YTHDC1YTHDC2HNRNPCHNRNPA2B1FMR1IGF2BP1IGF2BP2IGF2BP3RBMX
Genes (23): IGF2BP3 IGF2BP2 METTL14 FMR1 CBLL1 HNRNPC RBM15 YTHDF1 RBMX ALKBH5 YTHDC1 METTL16 ZC3H13 YTHDC2 FTO IGF2BP1 WTAP YTHDF3 METTL3 RBM15B ZCCHC4 YTHDF2 HNRNPA2B1
